Paper: PMC7150038
Source: Rummagene, which extracts columns of genes from supplementary tables. Genes are given as human symbols even where the study used another organism, and not in the table's order.

Column: main.nxml--Component
Genes (5): PLP1 CNP OCA2 MBP MAG
